Source: Rummagene, which extracts columns of genes from supplementary tables. Genes are given as human symbols even where the study used another organism, and not in the table's order.

Genes (350): ELAVL2, ADGRB3, ATP8A1, HLA-DQA2, ZNF804A, PLCL1, TMOD2, SLIT3, WDFY3, DNAJC8, FAM131B, PGM2L1, EPB41L3, FREM1, IBTK, ADSS2, TARBP1, DZIP3, RBM8A, CDH6, PRUNE2, RDH13, EPHA6, KIF2A, ST6GAL1, FLRT2, RCC2, POLR2A, KLHL1, ATP6V1F, KIF5C, MDGA1, PAPOLG, MAMLD1, MAT1A, RAPGEF5, RBFOX1, TSLIG1, YBX2, NEDD8, SRPK2, SPAG9, LNPEP, C1orf198, PTPRZ1, RORB, PRKACB, DNAJB6, MAP7, CERT1, RHEB, CCT6A, DNAJB4, SH3GL2, PAK6, ARHGEF7, DDX1, ACSL1, WASL, CADPS, RPL14, EPHB1, DOCK3, EPS15, NISCH, ADCYAP1, GPT2, RYK, PLXNA4, DMTF1, REEP1, BACH2, SERINC5, KIF1B, RASA1, WDR47, UNC5D, SRGAP3, MTURN, SGCD, DTWD1, CTNNA2, LRRTM3, RABGAP1L, IPO9, H4C2, SCARB2, RARS1, SNX14, BPGM, KIFAP3, PDZD11, DPP6, NRCAM, CTNNA1, SPTBN1, SYF2, RTN4, SOX5, GPAT4, AOAH, VAMP4, LDHA, ASH1L, NPM1, KLF12, PDE7B, KDM6A, TMEM163, RNF145, NRSN1, RAB37, MRPL35, ZNF638, KDM3B, GRID2, ZXDC, MEGF10, RBM23, ACAD10, SOX6, AIDA, DPYSL3, HSPA12A, CTNND2, CENPC, NTRK1, CPEB3, CASP3, RHBDL3, DGKB, CAMKK1, VEZT, AMPH, MSH6, MAP4, ADRB2, DLG4, DBT, DIRAS3, EYA1, MAPK9, RYR2, PRRC2C, SYN1, OLA1, PAGE5, LMBR1, DLG2, GABRR2, ABCA10, SCN7A, BTBD3, TTC13, AP2A2, NETO2, AMIGO2, SEMA6D, CPNE8, CNTN5, PEX1, HSPD1, CCSAP, LYST, CHRNE, GCNT2, GLB1L3, GRIK2, ING5, RPS13, PPP2R2C, RIMS1, JAKMIP2, IL6ST, PAK2, PDE11A, FAM117B, IFT172, ENTREP3, LRP1B, MAP2, RAB6B, TRRAP, CAB39L, EYA4, NCALD, SLIT2, LRRTM4, PCDH10, ZBTB20, TTLL10, PTPN2, GCH1, RPS6, IDS, UBR4, IL1RAPL1, MTDH, CAMTA2, TARDBP, PSD2, ATP6V1E1, UXS1, SGIP1, ROBO1, HS6ST3, FAXDC2, RPS19, MAD2L2, VPS41, BAIAP3, FAM13B, BMPER, RELCH, PLA2G4D, REPS1, HSD17B4, ARHGAP12, PTPN12, APBA1, HIVEP1, PPP2R2B, ITGA8, UBE2N, NOL7, CA10, FETUB, PHLDB1, RPL4, SCN9A, C1QTNF2, N4BP2, APC, ZBTB40, NRXN2, CHRNA3, LANCL1, RTCA, PCLO, ZCCHC12, ADD2, TRIM23, OSTC, NCAM2, RAB11FIP4, FAM135A, TFAP2A, ABCA6, ZNF800, NDFIP1, ARHGEF17, CDH18, CHD5, EPB41L4B, NEGR1, RO60, SCN2A, FSTL5, KANSL1L, TMTC2, ATP1B1, PACSIN3, NRXN1, HS3ST5, ADRA1A, SLC29A4, SUPT7L, ULK2, CHL1, CADM3, MORN4, ABCC5, POLD2, KIRREL3, HNRNPA2B1, THRAP3, ACTR3B, PIK3R1, AK5, STAC, INPP4B, XPR1, PGAP1, SDE2, NNT, PCSK1, ANK2, SCN3A, CALM1, TMSB4Y, DLG1, CIITA, SLITRK6, CALB1, PLXNC1, ZNF83, TNPO1, PRPSAP2, FBN3, FRMD3, OSBPL8, SCCPDH, PABPC5, CDH10, CSDE1, LRRC2, PGD, CAMK2B, PKIB, TMEM242, ADAM22, MINK1, INSIG2, MAP1LC3A, PHF2, ARL4A, GDPD5, DPYD, KAT6B, HERC3, ANKS1A, OSBPL3, PMS1, PA2G4, LRRFIP1, HLTF, BAZ2B, RGMB, CADM4, ALDOC, DST, ASTN2, GMPS, ECEL1, GNL3, STK39, TTC3, RSBN1, SERPINE2, HOOK3, ANK3, TTBK2, TOX2, CPLANE1, TAPT1, GNAO1, PRKCZ, WDR1, NCOA7, PLCD4
Column: 1755-8794-4-35-S1.XLS-St_1-_vs_4-_Splicing-Unnamed_3
Caption: differentially spliced in two disease states. We used Significant Analysis of Microarray (SAM) procedure [**1**]  Additional file 1Alternatively spliced candidate genes among stage 1-, 4-, and 4+ tumors detected by HuEx exon array study (FDR < 0.05)  Click here for file

Genes (1470): SRPX2, NCKAP1L, ACE, CD48, STK31, MRPL4, CTSZ, FAM50B, NID1, PTPRS, ABCC4, LAMA3, PATZ1, CIP2A, ADSS1, SCN3A, PDE11A, UCHL5, IPO4, RBM48, SLFN5, AURKB, TPM3, GPBP1L1, PFKFB3, RASGRP1, DDX10, OLFM3, AKAP12, MAP1LC3A, FLT3LG, KIF14, GNG12, ABCG2, NOA1, TPRG1L, CC2D1B, TEK, SPAG5, NR3C1, ITGA8, TRIM38, PER2, FIS1, ADCY2, PREP, TSPAN33, SLC35F2, MCTP1, SLC6A6, CDK14, SOX4, SLC66A3, MAPRE2, GALNT14, PRELP, NPL, PLD6, SYNC, CENPI, HPCAL4, DLGAP2, RNASE6, ZNF185, LACC1, DACH1, SYT7, GCGR, TXNDC15, SRPK1, WDHD1, GLYATL1, NABP2, NCAPG, DLC1, PRSS12, PPIF, RGS9, RAB8B, LAPTM4B, POFUT3, SHOX2, TNFSF10, ELL2, HOMER1, CASZ1, ZBTB16, CTSK, HSPB8, ARHGEF11, ACAT1, AIF1L, NCOA7, CCDC88C, SLC25A29, HMGB3, GBP4, RPS15A, CCND1, CDCA7, PPIL2, ACVRL1, ANXA11, SLC3A2, PCDH20, BTN3A2, EPS15, CCNA1, TDRD7, LGALS8, CORO6, ZFP36L2, PTH1R, ECI2, TBL1X, INPPL1, APOC1, SFRP1, RAD51AP1, PSMG1, GINS1, UBQLN4, GNL1, SAMD4A, INPP5E, UNC5C, SEZ6L, ZNF778, ATP6V1C2, MMP9, ANKS6, ADAM28, GRIK3, ANO1, GTF2IRD2, ACD, HSPA2, DHRS12, HIVEP1, GPR158, WAS, SF3A2, CDCA4, PDE5A, STK10, PLEKHG4B, ADCY1, CDC45, CPT1A, ERAP2, TUFM, BCAT1, BBS9, RIMS1, LRRN1, SLC18A2, DOCK8, TNFRSF14, INF2, SCPEP1, TTK, ME3, SLCO3A1, OLFML2B, BCORL1, TRIM28, COL18A1, BRCA1, ZNF646, WDTC1, EPHA2, RNF32, ENTREP3, KLC2, ITGA3, GNAS, UROD, FAS, ASB13, SLC45A2, CNNM1, CHAF1A, TMEM176B, PMAIP1, NDEL1, NIF3L1, SV2B, CSF1R, MND1, HTR1E, BID, SPTAN1, SLC2A14, OSBPL3, FBXL3, HHIP, GPHN, THOC6, IRS2, PBK, MAP2, NPFF, CSF1, FOXP1, SYNJ2, APOL3, EPB41L4A, FHL2, ANGPT2, RNLS, IFIH1, MGAT4B, DUSP4, TTLL12, APBA1, LIMA1, ADAMTSL3, PTPRH, LPCAT2, NUSAP1, SYCP2, HES1, DST, BAZ1A, TIGD7, LPAR6, SPTB, LAMA2, RARB, PARVG, ELAVL4, NCKAP5L, SHANK1, RIOK3, CLEC2D, ANO3, E2F3, CD4, CDT1, DENND2D, ADRA1B, TNC, IFITM1, MTHFD1, BZW2, ST6GAL1, XK, AOAH, IMMP1L, CLSTN1, NXPH2, C1QTNF6, PPRC1, NUP35, LRRTM4, RBL1, HSPG2, DSCAM, MAP7, GPR139, LMBRD1, AGPAT3, RAB33A, DOCK1, SORBS3, COL6A2, PMVK, FRMD4A, ALDH8A1, MYLK, SIPA1, PPP2R5B, BCL11A, CRTAP, MAPKAPK2, ECE2, IFI30, SLC1A3, PLA2R1, GUF1, PCSK5, RPS19, FAM216A, RNF182, PDZK1, C1R, HLA-DRA, C3, NDRG2, PHGDH, DCXR, LAMA4, SEMA3E, PRDX4, HSPD1, ASL, HR, SRGN, SPATA6, SULT4A1, ABCG1, H2BC11, CFH, TMBIM4, SPINK5, HLA-DMA, PKIB, HLA-DQA2, ASAP3, MPP2, HS6ST3, DSCC1, PSMB8, DSEL, ARNT2, PCSK6, PACRG, FBLN5, VPS26A, TAS2R4, SGK3, OSTF1, VARS1, FGF5, SLC17A5, ABCA12, ST6GAL2, SLC20A1, APOL2, TPST1, SOX5, ACSL5, ALOX5AP, SH3GLB2, AEBP1, MMP19, NPM2, SERPINB1, N4BP2L2, FANCD2, BIRC5, NCALD, SIX4, MYOM2, MRE11, SP140, REPS2, CLMN, MED12, SERPINA1, AMER1, TMEFF2, SP100, DDX60, CD163, PRDM8, PAQR8, MYB, ZNF558, ZCCHC12, HDAC5, ALKBH2, PLEKHO2, SCML2, CD320, IMPDH1, ARMC2, GRHL1, AMPH, CELF2, APOL6, BIRC3, MZF1, CDH8, CMAS, POLE, CD58, INPP5D, CACHD1, MAP1B, BCAP29, SAMD9, ALS2CL, SIGMAR1, SLC44A5, RIPK1, CATSPERT, UTP14A, PLD3, LAIR1, IDNK, GALNT17, SGCD, DDX1, ZDHHC22, EDIL3, RECQL4, TMEM126B, CPLX1, ABHD13, SFT2D3, NOP16, EPB41L1, EPHB1, RPS4X, MCM10, BAMBI, SOX6, IL17RD, MMS22L, RPS6KA1, ADRB2, KCNC4, PHF11, UGDH, PLK4, AKR1C3, RABGEF1, SQSTM1, STK33, PTCHD1, SDC2, SLC11A1, LMO3, SP140L, HPS1, RHBDF1, RAPGEF5, ECEL1, COL5A2, MTUS1, CHD1L, HJURP, XRN2, H1-2, DNER, KRI1, CCPG1, PPP1R21, LY6E, NCAPH, ATOSB, RASSF5, LTBP4, TRAP1, SNTB1, FBXO34, CAB39L, NDUFS6, MVK, PRPH, MTSS1, CASP8, PLCG2, SELENOM, NEK11, GAS7, SFXN2, LMO1, DOC2A, PCGF5, ASPN, PNPLA8, LTBP1, RAPGEF4, ITGA11, PTGR2, DPY19L3, PDSS1, AMMECR1, GIMAP5, TAFA2, H2BC21, PGM2L1, CYBA, DNAJC5G, SPOCK2, DPH5, GLI3, ZNF616, DPP6, SERPINB6, NLRP1, ANXA2, NETO2, TMEM108, ATXN1, SMAD3, DCST1, HS1BP3, CCM2, SEMA3G, SELENOP, FOSB, SLC2A10, NMRAL1, EMP1, DMAP1, ANKFN1, TM6SF1, SLC9A9, PRR3, TMLHE, COPZ2, SYK, DCAF4, PVR, RCOR2, CCDC171, WIPF1, PCDH7, PCOLCE2, CHAF1B, CYLD, IL17RB, CROT, ADAMTS17, SYT5, EED, ATRNL1, ADGRA3, CCNB2, CAMK2A, CA13, LDOC1, KIF26A, WDR3, RYR2, CGNL1, PHLDB1, HK2, SLC7A8, SEMA3C, LRGUK, RAB10, FUCA1, NCAN, IFIT2, NOTCH3, SANBR, ATG13, KIF15, CFAP69, CCN1, ALCAM, ABCA5, PODN, DMD, IGSF9, RIOX1, TSGA10, RCN1, DMTN, CNR1, METTL1, PLSCR4, ZNF365, GIMAP4, DAZAP1, CD53, MED12L, HMCN1, H3C8, KIT, ARHGEF28, LGI2, FOXM1, TLL2, ORC6, RUNX3, RPL36, TOP1MT, NCLN, SDK1, CD14, TGFB1, CTSC, CELF6, HCLS1, ITSN2, TTF2, CDKN2C, SLC39A4, PRKACB, TIGD2, LRRC7, PDGFD, DDIAS, SVIL, SDC3, ALDH1A1, EFNB3, CENPM, SLC6A15, RUFY2, DYNC1I1, ZBTB8A, LAMA1, TAP1, DOT1L, ADGRB1, ACTN2, TTLL7, NEIL3, LYST, CFLAR, STX16, KRTAP5-9, ABLIM3, TIMM10B, SFT2D1, COL1A2, OAS3, LRRC39, DIPK2A, PHC1, TTC17, SRD5A3, XYLB, CCN4, SNIP1, EPHB6, TBL1Y, RALYL, TRIP10, SCN11A, PTPRM, EFS, MCM6, BHLHE41, VSTM4, EVI2B, KCNH6, TBX20, CD84, HENMT1, SLC29A2, AIF1, CD59, DNALI1, EDNRB, ABCA6, RASSF8, IGSF1, GPR162, SLC6A2, PDE1A, PPAT, AADAT, NHEJ1, PLCB2, SGPL1, PLEKHH2, ITGB2, LRIF1, MYO7A, CAPG, ARHGAP15, FAXDC2, CKS2, CHEK2, DNAJA4, CYB5R2, SNX5, CYBB, SNX10, MDGA1, DOCK6, PTPN6, ZEB2, FGR, MRPS27, IQCE, CALD1, PTPRC, ZDHHC2, UBA1, TAFA5, PAPSS2, DCLRE1C, POLR1E, TAP2, POLR1G, EYA3, DHX37, CLU, IL1RAP, PIGV, NEGR1, CCNB1IP1, CPQ, CP, SCRG1, SNCAIP, LCP1, OSMR, KCNB2, PHACTR2, NQO2, SLC27A2, ZNF438, CCL2, DYRK4, CCDC186, CABLES1, STAT2, IRF1, AIDA, SLCO4A1, GTPBP3, KLF4, GNB3, ADGRG6, SLFN11, PPFIBP2, AXL, TFAP4, SLCO5A1, ATIC, ATAD5, LETM1, PDE7B, SP110, HNRNPAB, FAM184A, PTPRG, ARHGEF3, DPYSL3, CCDC122, PLK1, TRIM9, SGSM2, RASSF4, TMEM131L, IRF9, CDKN3, NARS2, ELMO1, UTRN, KCND2, MAPK8IP1, GABBR1, OGG1, SPATA6L, ITGA7, IQGAP2, DKK3, TFEB, POLR1B, NECTIN1, SORD, SERPINB8, SCN7A, NOL6, TG, CENPE, ADAMTS12, MDFIC, KANK2, VASH2, ETNK1, CD68, TIMCC, DOCK9, KLRB1, IRX5, NALF2, SLITRK4, RASGEF1B, STOM, CNTNAP1, CACNB2, TMEM192, PDCD2L, PPP2R2C, NFKBIZ, SERPINA5, HMGA1, SEMA5B, SERINC2, MYO1E, SLC4A7, SLC25A23, CENPU, ZNF605, HLA-B, PABPC3, ECSIT, SLC37A1, GLT8D2, MSI1, TSPAN12, RRP1B, NES, SLC5A6, JPH1, VPS50, FREM1, ARHGEF10L, CHRNA3, SMARCD3, PHLDB2, CBS, BCL2, ARHGEF7, TNNI3K, SCG2, NEURL1, ATP1A2, LYAR, SELENOK, OPHN1, LIFR, MAP1A, ABLIM1, BLOC1S2, F2R, TWIST1, PPIG, WEE1, DYRK3, NPY, MYL9, SYNE3, PARD3B, SCN9A, MSMO1, DECR2, BUB1B, PTPRE, CD82, ARHGEF6, TANGO2, CD109, HOXD10, ARHGAP30, CHEK1, CADPS2, LIG3, CYP4V2, MAP4, PLCD4, SLC35D2, NCF2, HLA-DMB, GPR135, GPM6B, TMEM234, SLC46A3, CNGB1, PARP16, GGT5, CCNB1, RCAN2, CHST1, TNFAIP3, OSBPL1A, TMUB2, SMO, PUS7, NRCAM, RABGAP1L, CD96, PRMT3, HSPE1, KCNT2, PLD1, GATA6, SLC37A4, TLN2, SYTL2, ITGA2B, DDX31, CREBZF, GLS, SPECC1, CCNE1, DUSP23, BMAL1, ANXA7, MTHFD2, FANCF, SIGLEC1, CCDC138, FBF1, ANTXR2, FAM111A, IL13RA1, RLF, RGS7, NCEH1, LRP5, CCDC28B, CDH24, ITGAX, NRP1, CACNB1, CLMP, EPB41L2, TRPM4, CTSO, ITPRIPL1, SLC6A11, TMEM107, SLC8B1, TFAP2B, ANKS1B, RND3, CD163L1, TMEM97, P2RX5, GLDC, AARS2, SSUH2, PHTF1, DNAJB6, CTSH, PREX1, STXBP4, SGK1, TP53, PLA2G7, PAICS, TYROBP, SHF, LMNB2, CAD, DPYD, SOCS3, B3GNT5, LRP1, PITPNM1, SLC9B2, TGIF2, ETS1, MCF2L2, SLC6A13, FRMD3, TMA16, RAP1GAP2, CLSTN3, ATF3, ZDHHC17, SAMD9L, COCH, RIN2, RFT1, TBC1D14, TAOK2, NT5DC3, TUT1, VCAM1, MCM4, AVIL, ERBB4, CMBL, CIT, NOB1, PLPP3, HYCC1, SLCO2B1, E2F1, DIAPH2, PNKD, NECTIN3, VIM, TNFRSF1A, FABP3, NR4A1, PDE4B, GLB1L2, CLNS1A, GPX3, GAL, GDPD5, FANCB, GNPTAB, TBXAS1, NAV2, ZNF695, CEP44, KLC1, WBP1L, LMCD1, STX7, PXDC1, MYO5A, EEF1D, APOL1, SLC24A2, MAD2L1, ADAMDEC1, C20orf96, CFAP263, CSMD1, MRPS25, ADGRE2, MR1, HTATIP2, RNASEH2A, RPH3A, PEX6, GPNMB, PLK2, SCARB1, KCNH2, SLC1A5, NXPH1, ATP2A3, LRRC34, SLC4A5, GOLGA3, NPHP1, ZBTB20, NEDD9, PTN, AGBL4, NOTCH4, ISOC1, MYOF, MAP3K20, TNFRSF1B, MAP10, CEP55, PDK1, CREB3L4, ATXN7, OLFM2, SYT17, TTC39B, SCUBE1, RBFOX1, METAP1D, PSD2, NTRK2, SKP2, EBF1, CDH5, GMEB2, HECW1, MXRA7, SLC30A3, SLC16A4, PHLPP1, JHY, IFRD2, HLA-DQA1, DEPDC1, LAMB2, SYNM, LRR1, TLR5, PRICKLE2, UBE2C, UNC79, GPM6A, ERCC2, TONSL, ZNF208, ZNF800, RNF11, SACK1D, LEF1, PARP14, PHKA1, FJX1, PCDH1, CHRNA5, TEX15, BUB1, DOCK2, HAND1, RDH13, FANCA, TAGLN2, IL34, GMFG, VAMP3, FABP6, CASP4, LAPTM5, TAX1BP1, RRP9, EPHA3, BLM, PLAGL2, SUV39H2, MYO6, ATP13A2, KCNN3, LGR5, SPTBN1, RNF144B, SIAE, BACE2, PIK3IP1, RPL37A, FBXW7, UBN1, TNR, SHC3, AHR, RAB31, ANO10, PTPRF, FGF13, TMBIM1, RPUSD4, ZRANB3, HLA-DPB1, NUDT10, GMIP, RAB27B, ATAT1, VDAC1, MTARC1, ACSL6, TH, HAVCR2, STK32A, GRB14, KIAA0513, PDE1C, DEPDC1B, C1QA, CTSS, GADD45B, HK1, PTPRB, CEP162, ABCB4, KATNAL1, SLC37A2, COL6A3, DHRS7B, PIK3CD, PLXNA4, UBXN8, ECT2, ARHGDIB, PTGS1, LMO7, CACNA2D3, CYTH3, KCTD12, PKD1L1, NOSTRIN, PLEK, DGAT2, ULK4, TOB1, CD44, IGSF6, NOX4, RFTN1, TMEM68, FLNC, MAP3K5, DIMT1, MKI67, PLN, FGFR2, CPNE7, ERG, RIGI, THEMIS2, FAP, EPHA7, C1S, PARP12, ELOVL2, CYB561, TGFBR3, VWCE, TBCA, VSTM2A, FBL, PKM, ADAMTS16, OSBP, TRIM36, LRRC8D, UTP20, ANXA1, ITPR3, SFXN4, EIF5A, PCOLCE, FYB1, ITGA4, POLE2, MICU2, B4GALNT4, POSTN, PRKACA, PLXNB1, RAPH1, PLXNC1, KCNN1, POP1, CFI, CD69, OSBPL7, PTPRD, DUSP3, CCDC149, DOCK3, HLA-F, OSBPL10, IPO13, TAPBP, PAPPA, NAF1, CDC25A, BRINP2, TEP1, RAD54B, KLHL8, GPT2, ITGB1BP2, RPS15, TUBB2A, ATL3, RRP12, TMIE, ARSG, LARP1, THRAP3, TLR4, DACT1, TCF3, GREB1L, QPCT, CPNE5, AKAP9, IQGAP3, MCCC2, HEYL, NRG1, CEP72, TCP11L2, MIER1, PRDM1, KIFC2, QSOX2, RPS13, TOMM40, ZNF614, LTBP2, CHRFAM7A, SCN2A, C3AR1, GRM5, SLC19A3, NLGN1, B4GALT6, TMEM255A, FANCI, DBN1, DAAM2, NR4A3, R3HDM4, TIAM1, SARS2, GPR156, ASPM, LHFPL2, ANKRD12, RFTN2, MEX3B, KIRREL3, BSDC1, PCDH17, FAM107B, BCL6, CD86, CLEC2B, ABR, TRPS1, CFAP251, GTSE1, DPP7, EPB41L4B, ATP13A1, ENPP1, RCAN1, HELLS, EGLN3, PLEC, MED8, CHD5, TRIM22, CRB1, TIMELESS, KIF13B, ZNF581, KIAA0319L, LRRC47, SMARCC1, MAP3K12, POLA2, CAMKV, PER1, ELAVL1, ECM2, SLC18B1, KIAA0319, ITGB5, TCF7L2, DSPP, FAM167A, GPR176, PLEKHG5, NTRK1, ARHGAP21, ARRDC4, OLFML2A, ACIN1, TRPV2, SKA3, PRKCB, MBNL3, FBXO17, FGD6, POPDC3, SNRPA, NFKB2, COL7A1, GNPNAT1, INSM2, PSAT1, BTN3A3, ZNF589, DSCAML1, SORCS1, FRZB, GSN, NEDD4, C2CD2, PDE3B, DOC2B, VSTM2L, UTP25, HOXC8, NSFL1C, RGS1, ABCA10, USP30, CUBN, ACSS3, TOM1L1, ITPR1, BOP1, TRIO, LCP2, PITHD1, CALCOCO2, ABCB1, RPP40, HLA-DPA1, FCER1G, DRC9, IL7R, POU2F2, H1-5, HEPH, VAT1, ZDHHC18, TRIP13, CORO2A, SKAP2, CHODL, IFI27, PPP1R17, MARS2, NPM1, MMP14, CXCL16, SYT3, NALCN, MS4A6A, MYO1D, ABRAXAS1, COP1, SYT13, LRP1B, ESPL1, GRAMD2B, SLC38A5, FNDC3B, GCH1, PARP8, PPID, NUP210, SLC7A2, POLQ, HLA-E, SH3GL2, YARS2, ELF1, MTHFD2L, NLRC5, TICRR, COL1A1, AHCY, PAQR3, CYTH4, BOD1, KIRREL1, DGKA, AK5, B4GALNT3, ALOX5, RAB6B, CREM, SULF2, EGFR, CDCA2, CCDC191, TET1, ACACB, ANO5, SULF1, NBR1, FTL, INTS13, CIITA, DPF3, CACNA1D, EPHB3, TCEA3, TNS1, OPTN, NRG2, ALPK3, TAGLN, LRRC4C, IRF8, PREX2, RORA, NCDN, GRN, PBXIP1, TRNT1, CADM3, TBC1D2, FBXL13, DHODH, COL12A1, ERICH3, GNAO1, STAT6, AHI1, PDLIM5, PIK3CG, RGS5, SH3KBP1, SPPL2B, MTHFD1L, AMPD3, HSBP1, HNMT, PLAAT4, LDLRAD4, NEB, RTKN2, SLC43A1, PSD3, MTMR10, LIN28B
Column: 1755-8794-4-35-S1.XLS-St_4-_vs_4_Splicing-Unnamed_3

Paper: PMC3096898 (part 2 of 2)
